Paper: PMC11302266
Source: Rummagene, which extracts columns of genes from supplementary tables. Genes are given as human symbols even where the study used another organism, and not in the table's order.

Column: spectrum.00473-24-s0008.docx-0-Target_Gene
Genes (21): ADPGK AKT1 CCL2 CXCL8 DLST GAPDH HK1 HK2 IL12A IL1B IRF1 LDHA MTOR PCK2 PGM1 PIGQ PKM STAT1 TLR2 TLR4 TNF
